Paper: PMC4842097
Source: Rummagene, which extracts columns of genes from supplementary tables. Genes are given as human symbols even where the study used another organism, and not in the table's order.

Column: v1.xml-Table_2-Gene
Genes (10): APOE, ARMS2, C2, C3, CETP, CFH, COL10A1, LIPC, TNFRSF10A, VEGFA
